Paper: PMC6354685
Gene lists read by software from the paper's tables and supplementary files (Rummagene). Names were converted to human gene symbols, whatever the organism studied; row order is not kept.

Column: ndt-15-369.nxml--Sequences
Caption: Scientific according to the manufacturer’s guidelines. Primers of the autism-associated genes are presented in **Table 1**  Primers for autism-associated genesCASP3AKTGSK3BCTNNBGAPDH
Genes (5): CASP3, AKT1, GSK3B, GAPDH, CTNNB1
